Paper: PMC10912770
Source: Rummagene, which extracts columns of genes from supplementary tables. Genes are given as human symbols even where the study used another organism, and not in the table's order.

Column: 41598_2024_56091_MOESM2_ESM.xlsx-Sheet1-Unnamed_10
Genes (1375): TCF23, PSAT1, MARVELD2, HIPK2, PLEK, EEF1E1, GBA2, CDH6, ARB2A, ASB11, SLC4A4, TMEM92, SLC43A2, EMC10, GLB1, NT5C2, SPRED1, TIAM2, SPRY3, DRP2, JAG1, MSX2, METTL1, OLFM1, PALD1, GABRB3, EVI2A, TNFRSF12A, CPXM2, HAS1, SLC39A11, TTC39C, LIPA, F2R, ATOX1, SDC1, FADS2, FERMT1, NECTIN1, SACS, ARHGEF19, SLC48A1, PRDM11, PARD3B, PTGIR, CPM, FMNL3, PAOX, NLRC3, TNS4, PKD2, TP53I11, ITGA11, PLXND1, DDIT4, STARD5, APLP1, MUC16, LDHB, ANPEP, ARHGAP42, DCBLD1, SHC4, ESYT1, CCNYL1, MASP1, XXYLT1, GDF15, ARHGEF3, CLMP, GCLC, CTCF, LDLRAD4, CD200, TMEM26, ACACB, PRPSAP1, SRSF10, NEIL2, ZNF180, RAPGEFL1, ARHGAP18, MRPL15, QRICH2, CD82, DUT, IFNE, CALCOCO2, CENPW, SMTNL2, BBS2, ANGPTL1, SCN9A, SHE, MAF, TLE4, SLC13A5, FAM3C, DHCR7, F8, DOK4, IDH1, NT5DC3, KIF11, TMEM150C, H2AC25, SRSF6, PDZD2, PIK3C2A, ARRDC4, SLITRK2, MYH10, LMAN1, GAS7, CCDC71L, SLC1A3, ANGPTL4, MTMR8, PLOD2, FGF1, S1PR1, TNIK, ZBTB46, TMEM229B, ST3GAL1, MED29, VAT1L, CHI3L1, ARHGAP20, OLFML2A, SLC26A2, PFDN1, ARFGAP3, SNX15, RMND5A, MCRS1, GALM, PDZRN3, ABCA1, CYRIA, SGCB, FMNL2, SGK1, PYGB, SYTL2, PPM1E, IL15RA, GALNT6, RSPO3, SEMA3D, CLEC14A, ZNF532, AKAP5, GALNT5, C1GALT1, OSBPL3, HOMER1, APOLD1, IFI35, MCF2L2, BDH1, SLC9B2, PLA2G4B, SERPINB9, GALNT15, INSRR, COMMD7, DNAJB12, HGF, EPAS1, AKR1C3, NUDT6, BEX2, SORCS2, ABCA4, CCNB1, PIK3R1, SMARCD2, AFF3, SNCB, RAB27A, HPGD, NOS1AP, GEN1, GALNT13, PHF19, DHX58, LNX2, RASAL2, NFATC4, ITPKA, IFIT2, PLS3, TTC7A, PKIG, GHR, HEYL, IGFBP2, PLSCR4, ADAM19, CHRND, KLHL42, MEOX1, PHACTR2, SLC4A2, ONECUT2, PEAK1, AVEN, ANXA8, SERPINB7, ALDH4A1, SCN3A, SSPN, RORA, RGS2, PKDCC, RNF125, SNX10, MECOM, DMXL2, IGSF10, GSTM1, CENPQ, DIP2B, CCDC171, RDH10, EXTL1, DPT, PERM1, TLE1, KLHL3, MAOA, RCN3, COLEC12, PLEKHA7, DACH1, SLC26A11, CALHM5, YDJC, PLAT, C21orf91, FLT1, MAFB, TFRC, TMEM106C, IRAG1, YPEL1, HACD4, SCAND1, SPATA18, TCAF2, LASP1, ASPN, CD109, ITGAD, ALAD, SMYD5, LRP4, GK, FOXP1, MMP9, AMOT, GOLGA7B, PLEKHH1, COL12A1, PBX1, SHCBP1, MICAL2, TOX3, ASF1B, KCTD1, ZNF618, ZNF331, SDC2, STC1, MAP3K1, DTL, TOR1A, METTL15, GDF11, ZNF397, NPTX1, PTBP3, KDELR3, ZNF853, GPR63, CTNNB1, KLF9, MTMR2, SLC4A8, SGCD, DUSP19, HBEGF, CCDC69, PHLDA1, DSC2, KDM8, HDAC11, LGR5, SH2B3, ZNF362, STBD1, CA8, VAMP8, SRSF3, RNASEH2B, IL13RA1, NOTCH2, INSYN2A, FDFT1, FOSB, JPT1, HTR2A, GRK5, TGFB3, TXNIP, CD83, HMOX1, ID3, SLC6A17, HSPB7, FAAH, CABLES1, CHN2, BCAR3, GLI3, TIPE1, ST6GAL1, MID1, EML6, CHD7, SLC35F2, TRIM34, IL1R2, HDAC5, NSG1, IRF6, ACVRL1, ANKRD1, TTK, RGS3, SAMSN1, PHKB, FZD6, C1QTNF1, COL13A1, TSPAN18, IGFBP5, PIGA, ABCC1, ZNF862, CD8B, MFAP2, FAM219A, TSPAN11, FLNA, PRKAR1A, KNTC1, IFT46, SLC6A8, ADSS1, AGTRAP, CDCA5, CLIC1, CYP1B1, UST, FAM13A, CDCP1, EGLN3, KANSL3, CYP51A1, LDLR, CXCL6, MSH3, LHFPL2, SLC6A20, TCIM, SLC16A5, CYTH1, EMP1, PLTP, ARRDC3, BEND5, AKNA, HMGCR, LIMA1, KBTBD8, LIMCH1, DOCK11, AHCY, UNC5C, PKIA, ZBTB38, E2F7, DSG2, HNMT, SERTAD1, MVK, IER3, SLC17A9, ADRA2B, NCOA7, MANBA, ADAMTSL1, CCDC149, LANCL2, ASAP3, MAP1LC3C, EDA2R, RRM2B, FOSL2, ANK2, WNT4, DENND2A, PIEZO2, IGF1, CNTLN, KCNMA1, RALGPS2, SPATS2, PTGFR, ICAM1, SLC39A8, RALGAPA2, IL27RA, ZC3H6, BORCS7, OTOA, IDI1, CDKN1A, FDPS, MMP3, ABCB8, OSMR, MKNK2, IL1RAP, MYORG, FN1, LGI3, EIF5A, KIF26B, TRPM6, CNOT2, SAMD9, TMEM109, TENT5C, B3GLCT, CILK1, NAIP, IRAK1, LONRF3, KCNT1, ADM, SHISA7, PAK3, LMNA, MEGF9, SLC25A15, DPEP1, GGT5, SLC3A1, CKAP4, LAMA2, MEDAG, TRIB3, NIBAN1, DTX3L, PI15, ITPR2, COL11A1, MICAL3, SLC1A2, GLUL, ALCAM, SYNC, KIF1A, HIF1A, C1S, HACD2, ABL2, ENPP5, MON1B, ENDOD1, VKORC1, PLPP3, LYPD5, CREM, GNG4, ACSL3, ABLIM3, RIPOR3, DRAM1, CHL1, JADE1, FGFR1, STARD4, LRRC8A, RGS16, DLG1, KPNA2, NXN, SH3RF3, ALDH1A3, CITED4, CNTNAP1, MAN2B1, ZNF667, GRK3, SDR42E1, TRIP13, ABTB2, KDR, IDH3B, MAGI1, HARS1, IRF1, C3orf70, L1CAM, NLGN3, CBR1, ADCY7, SERPING1, UBASH3B, INPP4B, SESN3, MEIS3, S1PR3, SP7, PMM2, F11R, LOXL1, ADCY1, NCAPH, LRRC71, ITGA8, EXT1, DAPK3, SPHK1, CA9, PICK1, NUSAP1, FMN1, CACNA1G, PLAUR, ENG, INCENP, FANCD2, MEI1, VNN2, NUAK2, CUL4B, CCDC136, SLC25A3, FXN, NSDHL, SLC35B4, SLC1A4, NUAK1, FOXN3, GPT2, PDE3A, ANGEL1, AGL, TMEM38A, COL24A1, MYH14, DENND2B, S1PR5, SLC2A6, FZD4, ELOVL6, BUB3, ZNF536, AFMID, MTMR9, CLU, NR4A1, DUSP6, PCSK5, MBNL3, TRPA1, PEBP1, FYN, SNED1, TRH, CEP295NL, SQLE, SLC18B1, ZBTB8A, RGS20, FXYD6, CEP55, REXO5, RNF144B, RELB, RFTN1, WDR6, CAPNS1, LMF2, COTL1, ALDH16A1, TRPS1, SH2D5, KIF20A, COL6A3, IDUA, CEMIP, ENO2, MXRA7, CNN2, ACTR3, LIFR, HNRNPM, SMURF2, C8orf58, C17orf75, ADAMTS17, EDNRA, ANK3, GINS1, MPV17L2, FAM43B, MPZL1, SLC12A2, PRR16, OXT, GIMAP6, ASB5, POP4, TAGLN2, PTPN5, ACTR3B, ZNF385D, MROH6, PDHB, SOD2, CD248, PIK3R5, HFE, ITGB3, SATB2, NKAIN1, MAP7D2, CLASP2, SERPINF1, SFMBT2, CD163, PTPN22, HMGB2, CDC25B, GADD45B, H2AZ1, CYS1, CDC42EP1, NR3C1, MCM5, ADCY2, MOB3A, COPZ2, TENT5B, C1QTNF2, ARFGEF3, DENND1B, TK1, GJA1, DLX4, ACTG1, EFNB1, FUT8, THBS1, NAPRT, DIAPH1, ABHD2, ARHGAP28, CHST15, CRISPLD2, MVD, MICALL1, FAM117A, F2RL2, MYOM2, MYH15, LARS2, SERINC2, WNK3, TRAM2, NFYC, FGF7, BDKRB2, RECK, PFKFB4, CBX2, BMAL1, SCARA5, GUCY1B1, CNST, LGALS1, GPR83, CIT, VOPP1, SEH1L, DBF4B, CDH26, CNTNAP5, TOX, TNFSF15, BMP2K, ARAP2, NCAN, DDX17, NEK6, IL17RD, ZBTB1, TSPO, ADAMTS15, SLC41A2, STAC, FRMD6, SLC7A5, VN1R4, PIK3CB, MYDGF, TMEM175, RIPOR2, PDGFD, SLC38A2, NAB1, KLF5, ARID5B, ALG1, GREM1, FBN2, SPTBN2, OPA3, IGSF9B, FLNC, FBXO21, SYNE1, SLC7A6, WDR62, LMO7, CSF2RB, RANBP3L, SURF2, SH3PXD2B, SH3KBP1, GPR75, FILIP1L, PSD, SFXN3, TFCP2L1, MN1, RGS1, DOC2B, ANKRD37, LIMD2, PTPN2, PRKG2, CHRDL1, CCN4, CRYBG1, BGN, CTSH, LRCH3, IL1RN, FAT2, DHFR, NRP2, RDX, CKAP2, ADAMTS1, MLST8, WNT5A, GAS2L3, NID1, ALDH18A1, VDR, TBX15, HABP4, NPR3, SLC7A11, HIF3A, TRIM72, LARGE1, CDK14, IL4R, TYMS, BEND7, CD58, PDGFRL, FASN, SMPX, FBLN5, GIPC3, RAD1, JAM3, GAS1, TEX14, TSHZ2, SLC46A3, KIF21B, SESN2, IFIT3, SARM1, ZNF500, SRXN1, PTPRZ1, SLC27A5, TSPYL5, LGR4, GALC, XPNPEP2, NOP53, ZNF706, ATP6V1E1, KIF18B, SCARA3, STK17A, NXT2, ETV4, CRY2, MMP15, DAB1, ANGPT1, ATP2A1, TMLHE, GCNT4, CCN1, MCM3, SKA3, MED14, SORT1, SLC39A3, THEMIS2, ETV1, PAQR7, FMO5, PSMA2, INSIG1, GPCPD1, BIRC5, TNFAIP2, BMPR1B, FGD4, ITPKB, RASEF, GFRA3, STING1, COL4A2, ACTA2, HPCAL1, PCDHB12, XK, SPTBN1, S100A12, FZD5, MTSS1, GBA1, PPP1R3A, HAPLN3, RAB32, CNN1, KCNJ12, BLTP2, NES, FIBIN, ERRFI1, PSTPIP1, PTGS1, DAAM2, ELN, ACKR2, TCN2, IGFBP3, GUCY1A1, WDFY2, GRAMD1A, MBP, COL6A1, DUSP1, ZNF211, EFNB2, PCSK1, ACOT7, KCNK12, ACKR4, MET, CCDC141, SERPINB1, SNPH, SPON1, KALRN, C14orf93, PINK1, PLEKHH2, DEPDC1, RASGRF2, PTX3, LIN7A, PROKR1, MYBBP1A, EFCAB3, TP53RK, PLAU, PAPPA, ZBTB18, STK38, RNF135, RIPK2, TRUB1, KNL1, RNF213, FST, INHBA, RECQL4, CA12, FSCN1, TMSB4X, EPB41L4B, NECAB2, KLHL7, INHBB, REEP4, USP13, SESN1, B3GALT2, ACY1, PTGS2, SNTB1, PCNX2, SEMA3C, BYSL, EEF1A2, HSD17B11, ZNF483, PDPN, EPHA2, LRCH2, TM7SF2, PTPRU, PDE4B, CXCR2, MSMO1, MB21D2, PLCD1, EFNB3, ZSWIM3, PFKFB3, PUS7, UHRF1, CCDC8, PTPN12, LTBP2, AKAP6, GLDN, ARF3, PAX8, ADAMTS14, SPC24, DUSP5, MIS18BP1, NREP, PER3, CABCOCO1, FLI1, OAS2, S100A14, SNX11, TIAM1, NLGN2, ERO1A, B4GALT4, APOD, FLRT3, SLC16A1, SAMHD1, ZKSCAN8, LBH, PIMREG, SUSD6, COL27A1, ARHGAP24, CDCA2, LGALS3, TNFAIP8, CORO2A, DCTN5, MXRA5, FAABTP, CYP8B1, TMEM47, KIF5C, MAN2A1, GNG7, SREBF2, KLF3, CZIB, CDH5, MYO1D, CH25H, DGKZ, PIGU, ADAMTS2, ANKRD23, RCBTB2, ATP6V0D1, CYP39A1, HSD17B7, GRAMD2A, MAP1B, FGFR3, VEGFA, RASSF3, RIMS3, CALU, MFSD6, NDRG1, SGMS2, SHROOM4, WDPCP, TMEM240, TRIM2, SEMA4B, PVR, ADAMTSL4, TRIM8, VSIG10, CDKN2D, FBLN7, AP4S1, MCC, RAPGEF1, TJP2, SLC2A3, SNX12, HSPH1, RNF145, DAPP1, COLGALT2, USP54, SHISAL1, SERPINB2, PECAM1, DNAH7, TGM2, SLC51A, PELI2, RPF2, EIF4B, IRS2, TRIB2, ACER3, RHOBTB3, DHRS7C, ANKRD44, IBSP, SMAD7, HMGCS1, DMKN, SLC26A9, TTPAL, CCND1, IPPK, MPST, CDK11B, GNE, KIF15, CRCP, TMOD1, STC2, ASPM, AURKA, EEF1AKMT4-ECE2, NRSN2, HMCN1, ALDH1A1, CAPN6, CENPM, BPTF, PLA2G12A, HELLS, ABCB9, DNM3, DPP3, MYBL2, PMAIP1, KIF14, FILIP1, BANK1, ZNF521, CDH13, TMEM107, ABCA6, SIK1, KLHL31, DPYD, PITPNM2, FOXP4, RAB31, PRDM16, AQP3, FSTL3, ITGA3, ARSB, ADAMTS5, PGPEP1, PLS1, CES1, FAM193B, STAG1, UPF3A, BMF, CHAC1, SOCS3, TRPM2, GTPBP2, PRDM1, RAB8B, SYNM, MLXIP, NDC80, WDR4, VWCE, PLAAT3, OAS3, LAYN, HMGXB3, GAREM1, RFLNA, LRRC32, SP140L, STEAP3, SIX4, NIPSNAP1, ATP1B2, PSPH, FADS3, PRMT1, PCLAF, FARP1, TMEM120B, EPHB2, ERMP1, TTC28, ICAM5, SVIL, ACKR3, P2RX5, MTCL3, BEAN1, PLK1, CMPK2, LPCAT3, PDE4D, MYO19, DDI2, IDH2, ACTA1, DPYSL2, SFRP1, PLA2G3, NAP1L1, PLEKHA6, ARSL, RPS6KL1, THBS2, TREM1, MRPL9, CEBPG, ZFPM2, USP18, SRSF1, HLA-A, MYPN, TNFSF18, SGO1, ME2, GDAP1, MPC1, KLF11, SLC2A1, NT5E, KBTBD6, TCP11, ZBTB16, ZCCHC8, PNRC1, SACK1D, CLN5, VSIR, B4GALT6, NEO1, BCAT1, CCNF, ECT2, ATP10D, TCF7L2, OAS1, DDC, LDB2, LSS, SLC4A3, NSMAF, TPX2, LMCD1, TRMT6, NOTUM, AURKB, PLIN2, PPP1R26, UMODL1, LRRC55, SLC38A3, RIGI, COL5A3, AVPI1, ITGA9, VIP, NFKB1, HRK, YES1, TFPI2, KLF4, SLC37A3, SEMA6A, AKR1C1, MAMLD1, CDC27, ANLN, NXPH2, KCNAB1, AMPD2, RAB11FIP1, INHBE, TNFRSF21, TRIM52, SUV39H2, NAB2, SVEP1, SPRY1, GOT2, PDE8B, MCUB, CHST1, ROR2, IFNAR2, TTLL6, PDE7A, SELENOT, GPRC5B, THRAP3, VEGFD, FABP3, HIRIP3, PARVA, PLP2, HYOU1, PAQR5, OTULINL, PIK3R3, F3, VLDLR, TF, RAB27B, TMEM119, NDUFB2, ZNF548, NQO1, FGD5, CYFIP2, BCL11B, CNR1, IFRD2, DACT2, QTGAL, NHS, AIMP2, INPP5D, MKI67, AP5S1, PROX1, SWAP70, HDGF, ADCY5, TUB, GRIN2B, OSBPL9, CPT1A, GALNT10, PANK1, PYGL, PPDPFL, ENTPD3, SERPINE2, ELFN1, DCLRE1A, LHPP, NPR1, LANCL3, MEST, STK33, SOX9, DSEL, NECTIN4, PPARGC1A, ANGPT4, HSD17B12, ANKRD29, CLUH, IQGAP3, MST1R, ING3, ABR, AASS, XYLT1, MYLIP, DOCK8, TNNT3, GFOD1, CRPPA, ABHD12, LINGO1, DLX3, YJU2, SLC3A2, LRRC59, RCSD1, GFPT2, AHCYL2, NOS1, CACNA1S, FKBP5, SORBS1, PRC1, IMPDH1, EBP, HTR1B, SHC3, KCTD16, ELL2, SERPINF2, SPRY4, ADD2, CAMK1D, MRPL33, PDLIM1, NEDD9, ARSI, ARRB1, FBLN1, PLSCR2, CAPN3, ARHGAP26, E2F1, PPP2R3A, RNF217, PTPRG, ZNF827, NET1, PRRG1, KIAA0408, KCNK1, ASAH1, SLC39A6, ZNRF2, LFNG, COL4A1, EPDR1, AKAP12, ITGA10, PPM1H, PC, STRA6, PRICKLE2, GOT1
